Paper: PMC6802404
Gene lists read by software from the paper's tables and supplementary files (Rummagene). Names were converted to human gene symbols, whatever the organism studied; row order is not kept.

Column: bialecka_et_al_2018_table_s1_gaz035.doc-0-primary_antibodies; mhr-18-0297_r1_supple_table_i_gaz035.doc-0-Primary_antibodies
Caption: at 6 dpf using the Gardner and Schoolcraft grading system (Gardner and Schoolcraft, 1999; **Supplementary Figure S1**)  Click here for additional data file
Genes (8): GATA6, POU5F1, NANOG, SOX17, IFITM3, PDPN, TFAP2C, CDX2
